Gene lists read by software from the paper's tables and supplementary files (Rummagene). Names were converted to human gene symbols, whatever the organism studied; row order is not kept.

Genes (11): ATP5PF, F10, F11, F12, F2, F3, F5, F7, F8, F9, MAMLD1
Column: 41598_2025_Article_91601.nxml-Table_3-Formulation_code; 41598_2025_Article_91601.nxml-Table_5-Formulations

Paper: PMC11885842
